Gene lists read by software from the paper's tables and supplementary files (Rummagene). Names were converted to human gene symbols, whatever the organism studied; row order is not kept.

Genes (31): ABCC8 ALDH1A3 ARX ATF6 CAT DDIT3 EIF2AK3 FOXO1 GCG GLP1R HK1 HK3 INS KCNJ11 LDHA MAFA MAFB NKX2-2 NKX6-1 PAX4 PAX6 PCSK1 PCSK2 PDX1 RPLP0 SLC2A1 SLC2A2 SOD2 SOX9 TBP WFS1
Column: DOM-27-5782-s002.docx-4-Gene_symbol

Genes (11): DDIT3 FOXO1 GLP1R INS KCNJ11 MAFA NKX2-2 NKX6-1 PAX6 PDX1 WFS1
Column: DOM-27-5782-s002.docx-8-Unnamed_0

Paper: PMC12409205
